Source: Rummagene, which extracts columns of genes from supplementary tables. Genes are given as human symbols even where the study used another organism, and not in the table's order.

Genes (6): TIMP1, BCL2, COL1A1, IGF1R, MMP1, IGFBP5
Column: 1755-1536-3-3.nxml--Symbol
Caption: of housekeeping gene 36B4 (acidic ribosomal phosphoprotein P0). Primer sequences are shown in Table **1**  Primers sequences used in quantitative polymerase chain reactionIGFBP5IGF1R36B4MMP1TIMP1COL1A1BCL2

Paper: PMC2834615
